Paper: PMC10740566
Source: Rummagene, which extracts columns of genes from supplementary tables. Genes are given as human symbols even where the study used another organism, and not in the table's order.

Column: antioxidants-12-02118.nxml--Target_Name
Caption: in Table S7, whereas the top 20 targets are presented in Figure 3B and **Table 2**  Top common targets ranked by the Degree methodTP53IL6TNFHSP90AA1EGFRIL1BBCL2CASP3JUNALBMMP9HIF1AESR1PTGS2STAT1MAPK3ERBB2MAPK1MAPK8JAK2
Genes (20): BCL2 JUN MAPK1 ALB TP53 IL6 STAT1 ERBB2 EGFR IL1B CASP3 MAPK8 TNF ESR1 HIF1A HSP90AA1 PTGS2 JAK2 MAPK3 MMP9

Column: antioxidants-12-02118.nxml--Target_Protein
Genes (7): BCL2 HSP90AA1 IL6 TP53 IL1B EGFR CASP3
